Gene lists read by software from the paper's tables and supplementary files (Rummagene). Names were converted to human gene symbols, whatever the organism studied; row order is not kept.

Genes (7): ANKLE1 CASP8 MTHFR PTHLH SNRPB TERT VEGFA
Column: 13053_2025_Article_313.nxml-Table_1-Gene

Genes (9): BABAM1 CAMK1D ESR1 IRS1 MDM4 MTHFR PHB1 TCF7L2 TERT
Column: 13053_2025_Article_313.nxml-Table_2-Gene

Genes (9): ALDH2 ESR1 FBXL7 FGF13 FGFR2 LSP1 MAP3K1 RAD51 SMAD3
Column: 13053_2025_Article_313.nxml-Table_4-Gene

Genes (5): ABL1 GMEB2 RAD52 TFAP2A ZNF365
Column: 13053_2025_Article_313.nxml-Table_5-Gene

Paper: PMC12036133
